Paper: PMC9951987
Gene lists read by software from the paper's tables and supplementary files (Rummagene). Names were converted to human gene symbols, whatever the organism studied; row order is not kept.

Column: antioxidants-12-00263.nxml--Gene_ID
Caption: increased expression and 30 with decreased expression comparing CoQ10 supplementation with the control diet (**Table 2**)  The gene identification for protein, protein name, p value adjusted for multiple test corrections, and log2 fold change for differential expressed proteins comparing CoQ10 supplementation to the control dietNDUFS8NDUFB5UQCRFS1UQCRHATP5F1cATP5MEATP5PDMT-ATP6PHB2OGDHIDH2ACO2MDH2NNTHADHAACAA2ETFBACADVLCRATASTAifm1DLDSLC25AVDAC1VDAC2MYBPC2MYL1MYL2MYLK2MYOM1TNNT1RYR1PYGMAGLLDHBPPP1R3APLIN4CA3
Genes (34): ACAA2 ACADVL ACO2 AGL ATP5ME ATP5PD CA3 CRAT DLD ETFB HADHA IDH2 LDHB MDH2 MT-ATP6 MYBPC2 MYL1 MYL2 MYLK2 MYOM1 NDUFB5 NDUFS8 NNT OGDH PHB2 PLIN4 PPP1R3A PYGM RYR1 TNNT1 UQCRFS1 UQCRH VDAC1 VDAC2
